Paper: PMC12509750
Gene lists read by software from the paper's tables and supplementary files (Rummagene). Names were converted to human gene symbols, whatever the organism studied; row order is not kept.

Column: main.nxml-Table_1-Protein; main.nxml-Table_2-Protein
Genes (8): ZNF24 UQCRH LTBP4 MALT1 CCKBR TOMM40 NID2 DTX1
